Gene lists read by software from the paper's tables and supplementary files (Rummagene). Names were converted to human gene symbols, whatever the organism studied; row order is not kept.

Genes (2256): ABR, EMID1, PTPRQ, MCF2L, SIGLEC11, BRWD3, PPP2R3C, NLRP12, AHCTF1, KIAA1217, PRDM13, HYDIN, UGT3A1, PCDHB11, FAM120C, ZGRF1, CFTR, ALMS1, CDH18, ZNF184, LMX1A, EML6, VIM, OGFOD1, PIGR, DUSP21, ANKRD26, KCTD6, CTAGE9, EDEM2, PSME4, GRK5, OR2T1, SRP72, NKX2-6, DMWD, PNISR, GRID2, PEX5L, DSCAM, TMPRSS6, RAB18, ANKRD55, COL12A1, MRGPRE, TOX2, EMILIN3, FLNA, WDR70, HCFC1, KCNQ5, MASP1, OR6N2, TWIST1, SLC39A13, OR10K2, NRP2, AKAP4, NELL1, PRAMEF12, RBM15B, NKX2-4, PRSS12, MBD5, SLC7A4, ITGB8, PPARGC1A, JAKMIP1, CAPN1, ATP12A, PDZK1IP1, HTT, IGSF9B, ZNF800, RB1CC1, GEMIN5, TIPE2, ZNF804B, SLC22A6, ATRX, CARS1, RPS6KA6, TSLIG3B, ZIC3, ATP10B, PHF20L1, SAXO5, DNAAF2, PHKG1, RSF1, APPL1, TRIM21, NOP58, SOCS6, NIN, MKI67, EPB41L2, TRPA1, ZNF425, ARHGEF26, INSRR, FRAS1, SLC7A14, HOGA1, PARP12, RRAGB, AGTPBP1, STMN1, FAM47A, RGS3, YME1L1, CCR9, VPS13B, ATG7, TSHB, ACRV1, KMT2C, KLF10, LRIT2, TRIM71, CAPN10, TRPM3, KCNU1, CRACD, AGTR2, ACSF3, ZNF608, CDADC1, NOB1, RTN1, SPINK13, ATRNL1, FAM177B, MYH1, TBC1D15, KIAA2013, PCDH17, CLCC1, FLT4, PI15, RPGR, TLR10, OR6C74, NDUFS6, ZSCAN20, HJV, FBXL6, ATP6V0A4, AHR, LAMB1, ITPR3, SLC35F1, MYH13, SLF1, UBASH3A, PDK3, ERC1, MCCC1, VPS8, CDCP2, PRAME, PDZD2, HIPK1, OVGP1, DNHD1, GARIN3, CXCL5, CCNF, NDUFB5, DMD, RHBDD2, PRAM1, LMAN1L, BCKDHB, HIVEP3, ADGRL3, ENAM, HEMK2, BBS4, OR8U3, PHF21B, PCDH7, THOC2, PREB, FMR1NB, SAMD9L, DHX37, PCDHGA6, CNTNAP4, FBLN2, DOCK9, POU4F1, JMJD1C, RSPRY1, LRRC58, PEBP4, CHTF18, CLNS1A, LDHAL6A, HOXC11, ITIH6, TAT, LCP2, LCA5, OR4A5, CENPE, DMRTB1, PRG4, ZC4H2, ZNF358, POU2F1, RABGAP1, PMP2, SALL4, TDRKH, PEX6, HECTD2, PPP1R3A, WFIKKN2, SLCO1C1, FGF23, RESF1, CAPN6, DNAH5, SNTB1, PADI1, MAGEC3, MYLK, FBXO43, ROS1, TEX29, DSP, MAP7D1, PPP2R1B, BMPR1A, STK40, SYCP1, BIRC6, NPC1L1, CTTNBP2NL, PCDHA3, PAPPA, ZZEF1, PDCD11, WDFY4, RXRA, KLHL6, COL22A1, SIGMAR1, HMGCLL1, SEL1L3, ATP13A5, CSMD1, ATAD1, LBR, ACADL, MCM5, MORC3, MLEC, CDHR2, PCNX3, ZCCHC10, RBBP4, CPA6, PCNX2, ARHGAP26, WDR36, FGD1, A2ML1, ADAM20, SARDH, GPR55, PLEKHA6, BLM, LDLRAD3, TENM2, SSX3, RETSAT, EFCAB12, ADGRF5, TRPM2, PHGDH, SLC25A24, YY2, PDIA2, DSG4, OSMR, TEP1, POC1A, PIGO, GRIK2, IMPG1, ADGRL2, ABCG1, TBC1D9B, DSPP, DNAH14, RABGEF1, ANK1, FREY1, LARS2, GCKR, TMEM252, RC3H1, MYH11, DCDC2B, AGBL1, COL14A1, PATJ, RNF40, ARHGAP24, UNC50, SLC9A9, TREM1, KCNJ9, SLAMF6, CCNL2, CACNA1E, ABCA4, CRKL, NNT, PEX13, STXBP4, OBSCN, BNC2, LRRN4, POP1, NMT2, ELF2, CYTH2, OR4C11, CYB5R5, DNAH7, TMEM132A, CCDC39, SSU72, EYS, PTGS1, MNMIP1, MS4A1, SH3TC2, FAF2, CCM2, STARD13, OR56B4, ERICH3, WASHC2C, RXFP3, FGD2, PPP1R14B, DYNLT4, RET, MIA2, SNTG2, SPHKAP, TIGD4, SC5D, PLEKHA7, NT5C2, NLGN2, COL2A1, RGP1, ZFAT, VAPB, ARHGAP12, ERGIC1, RBM26, LHFPL3, ACACB, RAB28, SPATA31G1, SETD4, TOGARAM2, RPRM, ZNF646, MYH15, NES, IPO13, KIAA1549, RAB37, PSG8, STXBP1, TMC2, CREBL2, ERCC8, NTRK2, KCNQ3, POSTN, TDO2, PRLR, PHF14, FLG2, PDE6C, FCRL5, SPG11, SHBG, SHROOM4, NDST2, SEMA3A, TAAR5, PPP1R9A, PLCD3, ADAMTS8, CSF1R, PBLD, UNKL, OR4E2, ARHGEF17, IFT172, PPP4R2, DRC11, ZNF207, ALOXE3, UBE2F, ZAR1L, TRPM1, PSTK, SYCP2L, ZBTB21, NEU3, GCHFR, SLC2A5, CHRNA4, C10orf88, POT1, FGFR3, FOXR2, ASAP2, TTLL12, DOP1B, MC3R, EIF4G2, PLOD3, KRT16, TINAG, POLQ, MARCO, PADI3, CNOT12, SLC25A20, FZD3, HDC, GRB10, ATAD2, ATAD3A, EPCAM, SLC22A2, CD163, EFCAB7, MXRA8, PAQR9, SHROOM2, UBR5, CDC73, DVL2, SLIT3, FOXL2NB, CYS1, CCDC186, GREB1, OR2L2, CCDC80, FOCAD, ZBTB26, RNF170, RIMS2, OR5L1, COL11A1, ZNF248, ITIH3, PHEX, SGCD, ZNF443, DNAH6, FAM50A, PRDM14, TXNL1, CDHR3, ARHGAP28, HAND2, PAK2, ALG3, NPAS3, GEMIN8, KCNN3, OR2T27, DAAM2, MAGED1, PGBD1, MCF2, RSPO1, PRDM9, RBM46, ADAMTS18, CRB1, ZNF326, UTRN, UNC93A, MDGA2, TNFRSF10C, HTR3C, NF1, SPZ1, GGT7, DDX11, PCDHA5, CPB2, SNX9, SASH3, PSD3, KCNJ11, STX5, PPP6R3, PRAMEF2, ADAM7, ZUP1, DIAPH2, OR8K1, CARMIL1, AARS2, MAML3, PDE7B, DOCK1, ALCAM, GARIN1A, OARD1, UBN2, CHD5, NEB, KRTAP13-2, PRSS37, CPS1, LRPPRC, STAT1, FN1, IL10RB, XPO1, PRP4K, URB2, GGT5, BACH2, TNS3, OMP, PCDHA10, OR8H3, TREX1, PITPNM3, NPNT, ANKRD50, NDNF, FBN2, XRN1, PEX1, SEMA4D, MUC16, CACNA1F, UBR4, OR6A2, BACE2, KRT38, TULP3, SEC24D, TMTC4, TRAPPC9, CPEB3, DPP10, MIB2, ROCK2, HPGD, PPIL3, ANKRD6, NXPH1, HAP1, SLC20A2, IKZF1, CANX, NETO1, NLRX1, ZNF747, XPO4, CLEC1B, TUBA3E, C1QTNF2, STAT4, HELQ, WDHD1, KDELR2, NSD1, RPAP2, ATM, VSTM4, ZNF302, ICE1, TMEM44, PDGFRB, TG, ZCWPW1, DDX21, DDX10, DNAH8, NRXN1, WDR87, A1CF, MMP27, FREM2, COPG1, ATP13A1, SI, BTN3A2, PCDHB1, GABRB3, ATP7A, DDX31, EPO, GMPS, AKR1A1, POU2F2, RNF115, AKR1C4, BUB1, CACNA1B, MAB21L2, WDFY3, SOX8, PCDHB6, TCEAL2, EMP1, EPB41L1, VPS13C, TBC1D9, NOL6, PCDHB5, KRTAP19-7, BCL11A, OR9G4, MYO7A, CNTN4, FNDC4, MREG, CRAMP1, PTCD2, MAP1LC3C, FAM171A2, NCAPG2, CDC16, ZP4, TRIO, EMSY, ANK2, OR1L6, FAT4, GALNT14, MIA3, ARID1A, PTH2R, PGAP6, ATL1, SESN1, ZNF365, OGT, IL17RE, SLC2A10, SFSWAP, TMEM108, ZFP37, SCUBE1, REM1, ABCB9, SLC5A10, NDFIP2, PIK3R5, TUFT1, STRIP2, TOGARAM1, MSL3, ARHGEF9, COBLL1, ATP6V1G1, DPH7, GIMAP2, CELSR1, NPAT, RCN2, TMC5, NRIP1, LRRC7, TAF1L, PLOD2, DOCK8, MYOF, DPPA2, KCNT2, DBX1, TNFRSF1B, CTSG, CHAMP1, NACC2, DHX36, TLCD5, DIPK1C, C11orf58, RPL13A, CRYBG2, TRIM56, LYST, NBAS, CSF3R, SERTAD4, CREM, SESTD1, TERT, CENPC, TNIK, TET1, SLC8A1, GPT2, ABCA13, ENTPD3, NGFR, CTCF, IL2RG, DCTN4, SKIDA1, KLHL7, OR1N2, NUMA1, OLIG3, INTS14, COL4A3, SZT2, PLCB1, ASAP1, CT55, KRTAP19-1, AHNAK, IMPDH2, CFAP251, PLXNA4, GPX6, ZNF528, GPAM, TECRL, ADCY8, ABAT, ZFHX4, EPHB6, SEMA3D, CCT6A, MYLK2, PID1, TRAP1, ADAM18, PCDHGA7, CFAP47, MLLT3, UCHL5, TICRR, CD226, STX19, ZBTB34, ZMYND11, PRKCI, LMF2, CAMKK1, UNC80, RASSF2, LUZP4, CAD, USP9X, VPS33A, SLC7A13, SUPT16H, APC, CDH17, SCRN1, LRRC37B, OLFM1, PLCL2, SLIT2, RAB11FIP1, KIF26B, TP53BP1, AFP, GTF3C1, GABBR2, CLYBL, RNF213, MYH2, LZTS1, PALD1, MROH7, LMOD3, PTPN4, OR5M1, CNKSR2, NRXN2, FEZF1, ADGRD1, SLC22A16, CYTH3, CALCRL, ITGA4, MICALL1, TGM2, OR51E2, INVS, SQOR, KIR2DL1, PRRC2C, SPAG6, PLEK, OR52M1, OR5B17, ASTN1, TNNI3K, CYP51A1, ITGB5, WDR72, GZMA, GAL, HS3ST6, PTPRF, EHBP1, NUFIP1, DSCAML1, RFTN2, TUBGCP3, CYP2C19, ESPNL, TBK1, DHRS12, UGT2B4, SIM1, IPPK, VWA5A, UQCRC2, MEGF11, TUSC3, HADHA, NACAD, PRKN, ZNF81, SUV39H1, SETX, FBXO6, PLEKHH2, FGD4, SLC25A40, SHPRH, LAMA1, CBLL2, TMEM201, UGT2B7, IFT74, TBC1D23, DHX38, BRAT1, NOX4, RUBCNL, ZNF672, CHST5, FARP1, MSH2, MLF1, GALNT10, LPIN2, DPP6, MAGEL2, TIMM44, CFH, SLC28A2, IMMT, TCF20, BCL9, GRM8, CTRB1, VCX2, GRIN2B, CUL3, BCORL1, INSM1, MAGI1, SLC12A4, LAMC3, GTPBP1, ZFP1, ZIC2, CDK5, NEXMIF, CCDC136, P2RX3, ABCB11, MAPK8IP1, SNAPIN, CFAP65, CHL1, MYH8, CAMKK2, DEFB119, APOB, IBTK, USP8, ARHGAP4, COG6, CTH, ITGA10, AHCYL2, HHIP, RBM48, MS4A15, RALY, GAD2, SLC4A10, CDCA7L, TIAM1, RTL9, TRIM64C, JAG2, SLX4, UBAP2, KDM6A, UROS, IFT122, RBMXL3, COL6A5, IQSEC2, ANKH, MACF1, NOD2, SMTNL1, ZMYM4, GRIK3, TENM1, SMOX, KIAA1210, PRKG1, GUCY1A1, OR52B6, TM2D3, MORN5, ULBP3, OR2A25, FZD6, ITPR2, DNAJC21, MRGPRG, PTH1R, SLC13A5, CUL7, ZNF182, PRUNE2, CHDH, IL6, MUC17, TMEM106B, HDAC9, DYSF, MRM2, TRPC7, KRTAP13-1, SDK1, ANKRD53, PCDHB3, MAOB, B4GALT4, KRTAP10-7, COL6A3, SLC12A9, TMEM9, TUT4, RNASET2, PTPRD, CHSY3, SORCS1, TRANK1, TAAR6, RBM10, MYLK3, DDX54, ATIC, FOXO4, MTNR1B, CCN2, ZNF138, MYO16, GALNT5, MYPN, OR6T1, SLC27A4, OR10T2, SQSTM1, ARHGAP27, KIAA0319, TBC1D25, C1orf87, AADACL3, CHD6, ELF1, INTS11, AMOTL1, SEMA5A, BEX2, NFYA, MAGT1, TNFRSF10D, MROH2B, KLHL13, ALOX12, CYP4X1, RELN, ZC3H18, GZMK, SPCS1, GNAS, CRB2, ZFYVE9, SPINK6, DST, ZEB2, PDE11A, INSIG1, UBE2NL, UFL1, CPED1, HMGN3, SLC26A2, FCER1A, GART, TNRC6A, OR5H1, ZNF804A, MRPL32, FBXO22, C8B, ARHGAP11A, BIN1, TAF1B, C5orf34, DSEL, CLTA, SLC5A4, ROCK1, HOXB3, LY75-CD302, TLE1, CADPS2, MAP9, PTPN14, OR5H15, TTF2, PDE4DIP, SCAF4, SIRAL2, CSTF2T, KHDRBS3, OR6K2, DDN, SLCO5A1, PTK2B, OTUD7B, PANX2, IGSF1, CHGB, OR10Q1, ERCC6, OTOF, UBE2J1, TOR4A, PNCK, COL5A2, CDH2, MAPK7, COL6A6, WHRN, TNS1, DAZL, GABRG2, LGI1, DNAI7, RAB39B, TRMO, MCC, CEP43, SYT6, LIMCH1, SERINC2, CD300LF, PODXL, ANKFN1, CPLX4, RPS6KA3, ASCC3, PSMD1, SF3B4, TAGLN, CCDC50, KEL, RGMB, CDH23, TTC17, CLGN, YIPF7, FRMD7, AOX1, RALGAPB, RHOJ, RANBP2, LCE1F, PRICKLE2, CD96, KIF26A, FOXN1, KMT2E, KLC1, C7orf57, IWS1, HTR6, XPNPEP1, ARFGEF2, CP, THADA, PIKFYVE, RAB3A, BRF1, ASAH2B, ZNF658, TSLIG2, PSG2, CPSF1, ZBTB35, TDRD6, SIAH3, FBXO10, SLC26A8, LCT, NHS, LRRC40, HSD3B1, MCMDC2, MAP3K4, CLPB, SIPA1L2, PF4, NDFIP1, KIF13B, MYO18A, OR14A16, ESF1, HYCC1, USP16, MRPS35, MAGEC2, SEC16B, NOS1, RAB20, WDR3, HHLA1, TSPAN2, ANKUB1, RAPGEF2, CTCFL, TRIB2, IGSF21, IPO4, EEF1D, ZNF518B, CASP2, WNT7A, SEMG1, U2SURP, RUBCN, OR11L1, IRAG1, TCIM, GNGT2, TBC1D31, UNC13A, PABPC1, AGL, ANO5, NRAP, PDE6B, PASK, TBCE, KLHL4, SLC47A1, BRDT, KLHL1, MED21, COL5A1, POFUT2, ABCB1, ASPM, OR1E2, KCMF1, PUM1, EPHA2, IFNA21, TEC, PELI2, CAPN7, CATSPERD, SLC37A3, ADAM30, SEC23B, SLIT1, TMEM171, IQGAP1, PLA2G15, CSRNP3, FAM170B, PIK3CD, CAPRIN2, ACMSD, THEMIS2, USP24, MYO1H, PLEC, DCT, PROKR2, GIMAP8, MBD4, ABCC6, C5orf47, SLC9C2, RBM44, PIBF1, PDCD6IP, DOK3, ANKRD18B, BRPF1, NBEA, NUP210, APOC3, ADGRG4, ZMYM2, SAGE1, SLC25A44, PKD1L1, UPF3A, PAPOLG, ZNF232, LRP1B, KL, WASF2, IARS2, DSG3, ZNF124, FIBCD1, SMC1B, SHANK2, NFXL1, ADAM29, PTPRZ1, NR1D2, SLC29A2, HNF4A, DUOX2, HUWE1, PPP2R1A, FH, CNGB1, ZFHX2, PCARE, ODAD2, EPC2, CCNB1, LRRC31, SRGAP3, NCKIPSD, ABCD1, AADAC, MAP2, UNC5B, H1-6, OR4A16, XKR4, UMPS, COPA, PCDH15, CRPPA, PHF3, ZYX, OR2B2, OR1L3, VCAN, OR2C1, CEP350, DCBLD2, TFPI2, DSG1, SV2B, SLAMF1, PCNT, GID4, TESMIN, IGF1, ARSJ, NALCN, TFEC, EIF4EBP3, DYNC2H1, F5, AKR1B10, APCS, COL5A3, SLFN13, GPLD1, ZMYND8, TEX19, NEUROD6, SYNE1, PHF8, DMXL2, NLRC5, PARP14, RTN4, ETV6, MUC1, AXDND1, TRIM9, DOCK2, SLCO4A1, GLUD1, TRRAP, GPR137, TP73, SH3RF1, ERRFI1, FUBP1, ZBP1, ALPK3, SLC7A3, MS4A14, ABCC11, CCDC170, AQP7, STK3, NUP107, B3GNT2, CFAP57, BRINP3, ARSK, SCN3B, KIAA0825, TTN, KRTAP13-3, CDC25B, NMUR2, TBL1X, CNTN5, ZBTB38, RPA4, TENT5D, ADAMTS5, RANBP3L, INF2, SPATA31E1, TACR2, GUCY2F, LRP12, CFAP61, PTCD1, GUK1, GUCA1B, KANK4, SPINK5, XYLB, ZNF688, SPTA1, ST6GALNAC6, MKNK1, NUDT6, TEX15, CCDC27, CEP97, SLC12A2, HCLS1, NSUN3, C1orf162, DCAF12L2, UTP15, JARID2, OR8B4, TBC1D13, BCO1, SLC66A1, STARD8, KCNQ1, KDM4A, TRPV5, TRIM24, DGKI, TARBP1, UGT1A7, ADAM17, NALF1, CHFR, CHD2, GBGT1, DNAAF1, E2F8, MSRB1, OR8B2, TTC28, CAMSAP2, ANO7, SLC47A2, PCYOX1L, CUX1, THNSL2, EPHA4, CBX8, C16orf90, RAB3IP, OPALIN, SOX5, CHN2, NUP43, TTC21A, DAB1, LMOD2, TFDP1, BASP1, RIPOR3, HPS1, MTFR2, FBP2, ELMO1, EP300, SORBS2, WAC, SH3TC1, KLHL15, CREBBP, OR5H2, OR14C36, CD2AP, NOTCH1, ITGA2, TP53, ADGB, TTC31, MAP3K2, CACNB1, DNAJC27, CCND2, CC2D2A, SP8, ALDH1A1, SLCO1B1, CRACDL, LAMA4, PABPC3, FSTL5, TPTE2, PLXNB3, LARP4B, DCHS2, HAUS7, RNF113A, NOX5, GHR, IPO11, MDN1, GPSM2, ATP6V0D2, GPRIN3, MYCBP2, FCRL4, ENTHD1, JHY, SRPRA, C1QTNF6, SYN1, GEMIN2, TMPRSS11D, ARHGAP18, PIGQ, C11orf16, RNPC3, HBS1L, SORD, ADAMTS6, SLC4A11, CYTH4, PKHD1, GOSR1, CPXM1, SLCO1B3, SDK2, CHST10, PLCH1, STK10, ZDHHC6, MYADM, ZSCAN32, KIF1B, HADH, EIF3E, PDK2, SOX17, ARR3, SLMAP, NEU2, ITIH2, ATP6V0A1, ABCA7, B4GALT6, JAGN1, C6orf89, L3MBTL1, GABRR3, MGAM, WDR45, OTUD5, ABCB5, ZKSCAN5, BLTP2, PROM1, CCDC77, FOXC1, ADAMTS19, PUM2, MED23, UVSSA, CYP3A4, DLL1, ERC2, CLDN23, INCENP, FASTKD1, DYNAP, GOLGB1, TRIP12, LAMA3, CPEB4, CYP2F1, LILRA5, ZDBF2, SYNE2, USP6NL, RAB22A, MMP26, PHOSPHO1, FBXL7, BRPF3, MYO18B, ZNF440, PRKACG, ELP2, TCF4, PPP3CB, LNP1, PAK5, C2CD5, ANGPTL3, STXBP5L, RCBTB1, STRN3, CASD1, TXNDC2, SLC6A12, CDK5RAP2, ABCC1, FAT3, TLR6, ELMOD3, TBX19, DEFB134, EDN3, AGBL4, P2RX6, NOL8, PLPP5, EXOC3L1, TRDMT1, DYNLT1, CORO2A, RBFOX1, ATP6V1B2, MTMR6, SP140L, NFATC2, QSOX2, DNAH9, KCNJ18, PPP1R16B, LIG1, PNLIPRP2, FLG, LRRC20, RAB3GAP2, DRD2, ADD1, IGSF22, FAM149B1, TMEM185A, GTF2F1, CRIM1, ARHGEF11, PRPF6, RAI1, TBPL2, IQCF2, MAP4K3, KALRN, F8, KDM4D, MMP20, HEPH, XKR6, SPP1, TOPORS, TRIM48, PRR16, VPS13D, WBP11, ODAD1, CCAR2, COL13A1, SPDEF, EVC2, OR10V1, OR6K3, INO80, GIT1, SNX19, IGBP1, SCN2A, ADGRG2, TM9SF1, ST8SIA2, TRIM42, TCIRG1, EFS, DCAF4, CHD1, TMEM168, SKIC3, LRRC70, LRRFIP1, FAM120B, C5, RTN3, TKTL2, PIP, KRTAP1-5, TSG101, RASGEF1A, CTSA, NIBAN2, ADAMTS16, DGCR2, FOXP2, SF3B3, AFF3, KIFAP3, HAND1, MAST4, MYC, KCNA4, PAPPA2, RBM39, MAPKAPK2, ZNF618, PRDM5, PRKCD, MANEA, UNC45B, GIGYF2, ARHGAP32, DNAH3, RCSD1, TDRD1, MOGS, GLI3, CNTNAP5, ADGRA2, ARHGAP29, GALNT2, TRERF1, PNMA5, NECAP1, MGAT4B, OR1S2, PDK1, HID1, VPS35, WRAP73, GYS2, INTS6, PIK3CA, PCDHB16, CBX1, KIF4B, SIGLEC10, SLC38A10, CACNG5, RLF, SPATA13, RRM1, IVL, HTR7, ZBTB11, TAOK3, MPPE1, CNGB3, MSH6, KCNQ2, PPDPF, KIF11, GLMN, GLYATL3, HS3ST3A1, STIM1, NPAP1, SNX29, OR1N1, DIP2A, OR10G4, CNMD, LYAR, ATF2, CMTM7, CALM2, GRM1, USP20, PLXND1, UBTD1, MMP2, SGK2, NEFM, PCDHA8, JAK1, EPDR1, BEST1, PSMD2, CASR, CLCN5, GUCA1A, NDRG3, CHMP7, TBC1D5, OR51F1, TRIP4, SRBD1, CYFIP1, MTMR1, PGBD3, CHEK2, DPP7, RAD17, DNAJC8, SETD5, PITX2, PKHD1L1, ETV5, FRY, BEST3, MAPKAP1, PNKD, SPATA17, SRFBP1, COL27A1, ZMIZ1, SPTBN1, IL7, MS4A6A, OR52A1, CYB5R4, CPXCR1, COL7A1, EIF2AK2, DCLRE1A, SLCO3A1, MRGPRD, INTS13, UBR3, OBI1, BTBD3, REG4, SCUBE3, PTPRC, MADD, RHOA, C3AR1, GALC, CMKLR2, ITPRID1, NEFH, APOBEC1, CEP78, MAP4, DEPDC1, PTX3, MLH1, SCP2D1, NKAIN1, KIAA1549L, SLC12A7, MAP7D2, SHTN1, WDR17, NDUFA9, PCDHGA8, SPSB4, ADAMTSL3, PCDHGA5, IGDCC4, FCRL3, CGRRF1, A2M, RNF38, TAX1BP1, MAP3K15, HYOU1, OR8J1, PROSER3, IGFN1, CHTOP, DIP2C, TIPRL, FHDC1, CFHR2, NCAPD2, PTPN3, EPHA8, CREBRF, LTN1, MORC1, PCDHGA1, NUP98, ZNHIT6, B3GALNT2, DHX29, DRC1, URGCP, FGD5, MAP4K2, IGF2BP3, STK36, KIN, LAMP1, RB1, ARID2, KCNG1, FER1L6, TKTL1, TGM6, JPH1, RASGRP3, C10orf90, TIA1, SRCAP, FAR1, OR4X1, BRD10, CHRM3, PFKFB2, SLCO1A2, PTF1A, OR2D2, ADH1B, PTPN2, DEF8, ZNF638, RAB2B, MVP, SUSD2, ETV1, MYT1, IQGAP3, SYNDIG1, RIOK1, HIVEP1, RIPK4, NTRK3, KRT14, ZDHHC13, LENG1, FAS, SLC22A10, C1QTNF12, ARHGEF16, CHD7, P2RY2, LDHC, BANK1, PLPPR4, AGFG2, CACNA1C, CSMD3, SORCS3, FAM135A, ASH1L, ANKS3, RGPD4, ARHGAP6, FERRY3, PRAG1, FYB1, ALPK1, ZNF792, DENND1B, SPAG16, SCML4, L3MBTL2, MAPKBP1, DOCK4, ZNF292, KHDC3L, SETBP1, OTUD3, OTOA, GKN2, HLCS, FAM178B, AP1S1, LONP2, DOLK, FAM117B, KCNT1, EPHA3, TMEM132E, MAMDC4, EDRF1, CDON, ERMN, SPTAN1, TIGD3, TEKT1, SLC49A4, CCNB3, FNBP4, ERBB4, GPR26, IGF2R, SPEG, ATP2B2, PCF11, TFAP2A, FLI1, DNAH17, EPHB2, DOCK7, OPRM1, MMP1, GJC3, STRBP, BEND3, OR10G3, INPP5F, AKAP9, SCN11A, PDCD4, SLC9A7, ANKK1, CSPG4, MCF2L2, LRRIQ4, RP1, BTN2A1, AK9, TAS2R41, AHCY, GPR174, ADGRE2, EBF1, TLR2, TTC29, FGG, BDP1, HBEGF, ORMDL1, KDM5B, EBNA1BP2, VCL, OR4D5, VWA3B, ELOVL4, PCDH11X, MBD1, TCF7L1, ITIH5, DENND1A, OTUD7A, EFCAB6, PCDHB14, MTRES1, LVRN, HMCN1, ABCG5, PARP4, USP4, NAP1L2, EPAS1, ACTL6A, C5orf15, CLCA1, QRSL1, EOMES, BCOR, MMP3, RADIL, PTPRK, SYMPK, ABCC9, SPRR1A, RBM27, MAML2, DCST2, LRP4, GOLM2, RFX6, OR1J2, SSRP1, OIP5, DRD3, CSMD2, FAM217B, TLR1, ZNF318, ZNF75D, MMP17, KCNJ8, ADAMTS3, VANGL1, OR13G1, XIRP2, ADPRH, CLTCL1, ITPR1, DNAH10, ADCY2, GPR156, CDK11A, CLCN7, KIF2C, ZPLD1, CTSW, DISP3, CDC20B, GDF10, RPAP1, TCFL5, TAF1A, NADSYN1, AKT1S1, DEPDC5, NUP205, RIT1, FAM186A, PCDHAC2, AR, C10orf71, GUCY1B1, TJP1, ITGBL1, TDRD12, ISM1, EDARADD, CDH26, CXADR, CPZ, UGT3A2, CLIP2, CACNA1I, GAPVD1, NFATC1, OR8H2, PLEKHG2, SHROOM3, HEATR1, LAMB3, SCML2, WDR55, SHCBP1L, EDIL3, OR8D1, IL20RA, TANC1, PAX3, UBE4B, DOCK10, USP38, SERPINB3, STAB1, PHF21A, ABHD16B, HS3ST5, PTPN13, ILDR2, RASL10B, PDE5A, NUB1, ANKRD36, SLITRK1, DPH3, FHIP2B, LRRC28, NHSL1, DUOXA1, TMEM131, ERCC5, ZFHX3, TMEM255B, SMYD1, PTPRE, APOA2, AFG3L2, KBTBD12, SIN3A, CA6, ADAMTSL1, CCDC91, PDE3A, TNR, PTPRM, NIPBL, CACNG3, TTC3, NELFA, SNAI2, EFNB2, ERICH5, PLEKHO1, NPR3, FCHO2, SPECC1L, NLRP5, DRC7, ATL2, CCDC71, UACA, RD3, RASEF, INPP5B, CHML, GRM4, BTNL8, TMCO4, CEP250, MAGEA11, ZNF251, CAND2, ARHGAP42, TEKT3, SNX14, UNC79, FAF1, MAGI3, GZMH, NIPAL1, FLRT1, WDR38, SLITRK4, CCDC93, STAG2, PLEKHG5, GDF7, PRRG3, THBS3, ARID5A, OR6P1, USP37, COL6A1, COL8A1, ATP5F1A, LIFR, TRPC1, ANK3, LTF, PDE4D, RSU1, LRATD2, ANKRD28, SLC24A5, H3-5, ADIPOR2, FSHR, LRRIQ1, MARK1, TPO, SLC22A23, VWF, DOCK3, MT3, USH2A, VIRMA, CIART, SNED1, ABCC12, FOXRED1, ADGRV1, TRAPPC2L, SMURF1, VARS1, DTX4, CTNNA2, SURF2, CD63, GZMB, DEFB135, CD207, CLRN2, RAB32, SNX33, CHRM5, LRRC8B, NLRP14, EPHB3, LCTL, ZNF664, BARD1, IGF2BP1, RAD54L, PDE2A, HIPK3, RXFP2, CSNK1G3, TAS2R20, LRRC66, PCSK4, MET, MFAP1, MAST2, KCNB1, ATF6, RBM4B, CCDC70, HOMER1, GMDS, PDS5B, MBTPS1, LAMA5, IFT80, MYH6, MAPK8, SPMIP2, ATP6V0A2, KRTAP12-2, PIF1, GARIN2, CBR3, ANAPC1, SNX6, CD200, IFIH1, SLC6A19, CECR2, STX3, COPB2, DENND6B, PCLO, APP
Column: IJC-150-374-s002.xlsx-Table_S7-Gene

Paper: PMC8627473 (part 2 of 3)
